Paper: PMC11282643
Source: Rummagene, which extracts columns of genes from supplementary tables. Genes are given as human symbols even where the study used another organism, and not in the table's order.

Column: 13073_2024_Article_1366.nxml-Table_2-Gene_symbol
Genes (10): EIF4E, PML, MED15, ANKRD46, CNOT3, AASDH, SYVN1, OTUD6B, TCF3, ZNF335
